Paper: PMC2923828
Gene lists read by software from the paper's tables and supplementary files (Rummagene). Names were converted to human gene symbols, whatever the organism studied; row order is not kept.

Column: v1.xml-Table_1-Unnamed_0
Genes (38): ADGRB3 RAP1B PCDHAC1 BTRC CCNG2 ARHGAP5 CPOX ATM TBPL1 KRAS ARHGEF3 CALM1 UBE2D1 ACVR2A CAMK2D TNF NFAT5 SMURF1 GNB4 SMAD7 PCDHAC2 SIPA1L2 CCNE1 TCERG1 CD80 TBL1X TBL1XR1 PCDH9 SIRT1 ITGA2 DCLK1 FGF2 TCERG1L FKBP1A ACVR2B PER3 XDH CDC25A
